Paper: PMC10939661
Gene lists read by software from the paper's tables and supplementary files (Rummagene). Names were converted to human gene symbols, whatever the organism studied; row order is not kept.

Column: medi-103-e34646.nxml-Table_1-Unnamed_0
Genes (5): C6 C5 C7 C4A C3
